Paper: PMC8261504 (part 36 of 183)
Source: Rummagene, which extracts columns of genes from supplementary tables. Genes are given as human symbols even where the study used another organism, and not in the table's order.

Column: ADVS-8-2101458-s013.xlsx-S_Table_8_3_GSE21032-Unnamed_58
Caption: Supporting Table 8.3  Click here for additional data file
Genes (1482): AADAC, ABCA2, ABCA4, ABCA6, ABCB1, ABCE1, ABCF3, ABL1, ACAA2, ACCS, ACHE, ACKR3, ACLY, ACOD1, ACOX2, ACTA1, ACTA2, ACVR1B, ACVR2B, ADAM10, ADAMTS9, ADAT1, ADD1, ADH7, ADNP, ADORA1, ADORA2B, ADRB2, AEN, AGFG1, AGXT, AHCY, AHR, AIM2, AJM1, AKAP10, AKR1C4, AKR7A2, ALCAM, ALDH1A2, ALDH3B2, ALKBH7, ALOX15, ALOX5AP, AMD1, AMIGO1, AMIGO2, ANAPC1, ANAPC16, ANLN, ANXA2, ANXA3, AP1M1, AP2M1, APC, APEX1, APH1A, APOBEC3B, APOD, AQP10, AQP7, ARAF, ARAP3, AREG, AREL1, ARF6, ARHGDIA, ARHGDIB, ARHGEF1, ARHGEF25, ARHGEF3, ARL4C, ARNT, ARPC4, ART3, ASNS, ASPH, ASTL, ATF3, ATF6, ATL3, ATP10D, ATP13A2, ATP13A3, ATP1A2, ATP1B1, ATP2A3, ATP5F1A, ATP5MF, ATP5PF, ATP6AP1, ATP6V1G3, ATPSCKMT, ATR, AURKA, AXIN2, AXL, B3GALT4, B3GAT1, B4GALT1, BAG1, BAG6, BAMBI, BASP1, BAZ1A, BBS7, BCAR3, BCL11A, BCL2, BCL2L11, BHLHA15, BHLHE40, BICC1, BIN1, BIRC2, BLOC1S6, BMP1, BMP2, BMP6, BMP7, BRD1, BRD4, BRD9, BSPRY, BST1, BTAF1, BTG1, BTN3A3, BZW2, C11orf52, C12orf42, C19orf38, C1R, C2, C3, C4BPA, C5orf22, C8G, C9orf72, CA12, CA2, CA5B, CACNA2D3, CADM1, CALM2, CALML5, CALU, CAMK2G, CAMP, CAND1, CAPG, CAPRIN2, CARD10, CARHSP1, CASP2, CASP3, CASP7, CASP8, CASP9, CAT, CAV2, CAVIN1, CBLB, CBLC, CBR3, CBX3, CBX4, CCDC69, CCDC71L, CCDC80, CCKBR, CCL1, CCL15, CCL2, CCL23, CCL26, CCL4, CCL4L1, CCN5, CCNA1, CCNB1, CCND1, CCND2, CCNH, CD164, CD24, CD247, CD248, CD2BP2, CD36, CD37, CD38, CD3E, CD55, CD5L, CD68, CD7, CD79A, CD8A, CDC14B, CDC25B, CDC25C, CDC27, CDC42, CDC42BPA, CDC7, CDCA4, CDH5, CDK1, CDK18, CDK2, CDKN1B, CDKN1C, CEBPB, CEBPD, CELF2, CENPF, CENPQ, CENPU, CEP128, CEP15, CEP55, CEP63, CERK, CFAP418, CFLAR, CFP, CHCHD5, CHFR, CHMP2B, CHST2, CHUK, CIBAR1, CITED4, CKAP4, CKS1B, CKS2, CLCC1, CLCN3, CLDN8, CLEC2D, CLEC4A, CLEC9A, CLIC3, CLIC4, CLIP4, CLNK, CMAS, CNDP2, CNN3, CNTN2, COL10A1, COL13A1, COL19A1, COL1A1, COL2A1, COL3A1, COL5A1, COL8A1, COL9A3, COLGALT1, COMP, CORIN, COX15, COX17, COX6B1, COX7B, COXFA4L3, CPQ, CPT2, CR1L, CRABP1, CREBRF, CRIPTO, CRK, CRLF1, CRMP1, CRY1, CRY2, CRYAA, CRYAB, CSAD, CSNK1E, CSPG4, CSRP1, CST6, CSTB, CSTF1, CTBP1, CTNNAL1, CTPS2, CTSE, CTSF, CTTN, CUL1, CUX2, CX3CR1, CXADR, CXCL1, CXCL14, CXCL2, CXCL6, CYB5B, CYB5R1, CYFIP2, CYP11B1, CYP26A1, CYP26C1, CYP4F2, CYP51A1, CYP7A1, DAPK2, DAXX, DBF4, DBP, DCAF1, DCAF10, DCK, DCLRE1C, DCTN1, DDC, DDIT3, DDX17, DDX19B, DDX31, DDX39A, DDX3Y, DDX49, DEFB126, DENND4A, DENND5A, DERL1, DGKH, DGKI, DHFR, DHRS2, DHRS3, DHX38, DIP2C, DIPK1B, DIRAS1, DKC1, DLC1, DLG3, DLG4, DLGAP5, DLX5, DMC1, DMTN, DNAAF5, DNAJB5, DNAJC21, DNAJC5G, DNASE2B, DNM1L, DNMT1, DNPH1, DOCK10, DOK1, DOLPP1, DPEP3, DPH5, DPYSL3, DR1, DRG2, DSC2, DST, DTL, DTNBP1, DYNLL1, E2F5, E2F8, EAF2, ECH1, ECHDC1, ECHDC2, ECM1, EEF1D, EFEMP1, EFHD2, EGFR, EGR1, EGR3, EHD1, EHF, EIF2AK2, EIF3E, EIF4A1, EIF4A3, EIF4G3, EIF5, ELAVL4, ELF4, ELN, ELOC, ELOVL2, EMP1, EMP3, EN1, ENO2, ENO3, ENOSF1, ENPP4, ENTPD3, ENTREP3, EOGT, EP300, EPB41L1, EPCAM, EPDR1, EPHA4, ERBB3, EREG, ERG28, ERI1, ESAM, ESM1, ETNK1, ETS2, ETV2, ETV4, EVPL, EXOC6B, EXOSC2, EZH2, F2RL1, F3, FA2H, FAM120A, FAM149A, FAM162A, FAM167A, FANCG, FANCI, FAP, FARSA, FAS, FASTKD3, FBLN1, FBLN2, FBLN5, FBXO4, FBXO46, FCER2, FCGBP, FCGR2A, FCGR2C, FDFT1, FES, FGD4, FGF1, FGF23, FGF8, FHL2, FILIP1L, FKBP1A, FKBP3, FKBP4, FLG, FLT3, FOSL1, FOXO1, FOXO3, FPR1, FRAT2, FTL, FUBP1, FUS, FUT8, FZD5, FZD6, FZR1, G2E3, G3BP2, G6PC1, GAB1, GABARAPL1, GABRA6, GABRR2, GADD45A, GAGE2C, GALC, GAPDH, GARIN2, GAS2L3, GBP1, GCDH, GCG, GCK, GCNT1, GDF10, GDF15, GDI2, GDNF, GDPD3, GEN1, GFPT1, GFUS, GGH, GGT1, GGT6, GH2, GIPC1, GJA1, GJA8, GJC1, GLA, GLI2, GLRX, GLUL, GMFB, GMNN, GNA11, GNAI1, GNAI3, GNB2, GNG12, GNG2, GNL3L, GNPDA2, GNPTG, GOLGA2, GP1BB, GP2, GPC3, GPI, GPM6B, GPR101, GPR137B, GPR176, GPR50, GPR63, GPSM1, GPSM2, GPX2, GRB2, GRIA3, GRID2, GRIN2B, GRK1, GRK5, GSAP, GSDME, GSE1, GSN, GSTK1, GTF2F2, GTF2H3, GTF3C1, GYG2, GYPB, GZMK, H1-2, H2AC18, H2AC20, H2AC6, H2AC7, H2AX, H2BC13, H2BC14, H2BC15, H3-3B, H4C1, H4C16, H4C3, H4C6, H4C8, HABP4, HACD2, HADH, HADHA, HAS1, HBE1, HBEGF, HBS1L, HBZ, HCFC2, HDAC2, HDAC9, HEBP2, HECW2, HEMK2, HERC5, HERC6, HERPUD1, HEY1, HGD, HGF, HLA-DPA1, HLA-DPB1, HLA-DQA1, HLA-E, HLX, HMBS, HMGB2, HMGCL, HMGCR, HNF4A, HNRNPC, HNRNPH1, HOXA9, HOXC4, HRAS, HS3ST3A1, HSD17B12, HSPA14, HSPA4L, HSPA8, HSPB8, HSPD1, HSPE1, HYAL1, ICAM1, ICAM4, IER5, IFI16, IFI27, IFI44L, IFIH1, IFIT3, IFIT5, IFITM2, IFNA1, IFNA13, IFNE, IFNGR1, IFRD2, IFT74, IGF1, IGF1R, IGF2BP2, IGFBP1, IGFBP2, IGFBP3, IGFBP4, IGFBP6, IKZF3, IL10RB, IL15, IL17RE, IL1A, IL2, IL21R, IL22RA2, IL23A, IL2RG, IL3RA, IL4, IL4I1, IL6, IL7, IL7R, INHBA, INMT, INPP1, INPP4B, INS, INSIG2, INTS3, IP6K2, IRAK4, IRF5, IRGM, IRS2, ISCA1, ISOC1, ITGA2, ITGA6, ITGAE, ITGAV, ITGB1, ITGB6, ITIH2, ITIH5, ITPR2, ITPR3, JAG1, JCHAIN, JHY, JPT1, JUN, KAT8, KATNBL1, KCNC2, KCNIP3, KCNJ3, KCNK12, KCNK3, KCNK5, KDELR2, KDM1A, KDM5A, KDM7A, KIF12, KIF14, KIF2C, KIR2DL1, KLF6, KLHDC10, KLHL24, KLHL29, KLHL7, KLRD1, KLRK1, KMO, KPNA2, KRAS, KRT12, KRT15, KRT18, KYAT1, LAMA2, LAMA4, LAMB3, LAMC2, LAMP5, LAPTM5, LASP1, LBH, LCK, LDLRAD4, LEPROT, LGALS2, LGALS3BP, LGMN, LIAS, LIG4, LIMCH1, LIMK1, LIN37, LINS1, LITAF, LMCD1, LMO7, LOXL1, LPIN1, LPL, LPP, LRFN2, LSM10, LTBP3, LUM, LXN, LY86, LYZ, MACF1, MAD1L1, MAD2L1, MAF, MAFF, MAL2, MAML1, MAOA, MAP1LC3B, MAP2K1, MAP2K2, MAP3K1, MAP4K3, MAP4K4, MAPK1, MAPK4, MAPK7, MAPK8, MAPKAPK2, MAPKAPK3, MARCKS, MARVELD1, MAST4, MAT1A, MBP, MCF2, MCM10, MCM2, MCM3, MCM4, MDK, MED10, MED4, MEF2D, MET, METTL6, MEX3C, MGRN1, MGST1, MICB, MID1IP1, MITF, MMD, MMP12, MMP14, MMP16, MMP8, MNT, MOB1A, MOBP, MOGAT1, MPPED1, MPZL2, MRC1, MRPL17, MRPS16, MRPS17, MRPS30, MS4A4A, MSH3, MSMO1, MT1F, MTA1, MTOR, MTSS1, MTX1, MUC15, MUC17, MUC7, MUSK, MVD, MXD4, MYBL2, MYCBP2, MYEOV, MYH1, MYL4, MYO18A, MYO6, MYO7A, MYO9B, MYOD1, MYRF, N4BP1, N4BP2, NAP1L1, NARS2, NAT9, NAV1, NBEAL2, NBR1, NCAPD2, NCAPG2, NCAPH2, NCSTN, NDC80, NDUFA1, NDUFA9, NDUFB7, NDUFC1, NDUFS1, NDUFS8, NDUFV1, NEFL, NEK2, NEK3, NEK4, NEUROD1, NFATC2, NFE2L2, NFIB, NFKB2, NFYB, NIPSNAP3B, NLGN1, NME2, NMT1, NOP14, NOSIP, NOTCH4, NOXRED1, NPBWR1, NPVF, NQO1, NR1D1, NR1H3, NR2C1, NRARP, NRAS, NSL1, NT5DC2, NT5E, NTMT1, NTS, NTSR2, NUAK1, NUCKS1, NUDT4, NUDT6, NUP133, NUP210, NUP50, NUPR1, NUSAP1, OAS1, OAS2, OAZ3, OCEL1, ODF2, OGFRL1, OGG1, OLFM1, OPTN, OR10R2, OR2A14, OR4D2, OR4M2, ORC4, ORC5, ORC6, OSER1, OSGIN2, OSM, OSMR, P2RY14, P4HA1, PABPC4L, PACSIN2, PADI4, PAICS, PAK1IP1, PAMR1, PAPOLA, PAQR4, PAQR7, PARD6B, PARP14, PARVA, PATJ, PBX3, PC, PCF11, PCK2, PCOLCE2, PCSK2, PCSK5, PDCD10, PDCD11, PDCD1LG2, PDE4A, PDE4DIP, PDE6D, PDE8A, PDGFRA, PDGFRB, PDHA2, PDK1, PDPK1, PELI2, PELP1, PF4V1, PGD, PGM1, PHAX, PHF1, PHF20L1, PHLDA2, PHLDB1, PHLDB2, PI4KB, PIAS4, PICK1, PIGH, PIGO, PIH1D2, PIK3CD, PIK3CG, PIK3R1, PIK3R5, PIMREG, PIP4K2A, PITPNM1, PITX2, PKIA, PKLR, PKP2, PKP3, PLAT, PLAU, PLCB2, PLCB4, PLCG1, PLCG2, PLCXD1, PLEC, PLEK, PLEKHO2, PLIN3, PLK2, PLK4, PLOD1, PLPPR4, PLS1, PLVAP, PMAIP1, PMP22, PNOC, POLB, POLE, POLI, POLR1B, POLR2C, POLR2I, POLR2J, POLR2K, POLR3C, POLR3E, POLR3K, PON2, POU1F1, PPAN, PPARGC1A, PPAT, PPID, PPIH, PPP1CA, PPP1R14B, PPP1R1A, PPP1R2, PPP2CB, PPP4R2, PRAME, PRCC, PRDX1, PREX2, PRKAA2, PRKAB2, PRKACB, PRKAG3, PRKCA, PRODH, PROM1, PROM2, PROS1, PROSER2, PRPS1, PRRC1, PRRC2C, PRSS23, PSENEN, PSMA2, PSMA3, PSMA4, PSMA7, PSMB10, PSMB3, PSMB5, PSMB8, PSMC1, PSMC3, PSMC4, PSMD1, PSMD10, PSMD13, PSMD6, PSMD9, PSME1, PSMF1, PSPH, PTBP1, PTEN, PTGDR2, PTK2B, PTPDC1, PTPN1, PTPN6, PTPRD, PTPRJ, PTTG1, PUM3, PVALB, PXMP4, PXYLP1, PYCARD, QDPR, R3HDM2, RAB1A, RAB33A, RAB3IL1, RAB5IF, RABAC1, RABGAP1L, RAC3, RAD50, RAD51, RAD51C, RAE1, RAMAC, RAMP3, RAN, RASGRF1, RASGRF2, RASSF1, RB1, RBBP7, RBFA, RBL1, RBM4, RBMS1, RBX1, RECK, REEP3, RELA, RETREG2, RFC3, RFC4, RFK, RFTN1, RGS1, RGS20, RGS5, RHBDF1, RHOA, RHOB, RHOJ, RHPN1, RIMS3, RINT1, RIOK3, RIPK1, RMI2, RNASEH1, RNF126, RNF181, RNF19B, RNPS1, ROBO1, ROCK2, RPL10A, RPL11, RPL18A, RPL19, RPL21, RPL23, RPL27A, RPL28, RPL35A, RPL36, RPL7, RPRD2, RPS16, RPS19, RPS21, RPS27A, RPS6KA1, RPS6KA2, RPS6KB1, RPS6KC1, RPS8, RPTOR, RRM2, RRP1B, RSU1, RUFY3, S100A13, S100A8, SAA1, SAMD9, SAP30BP, SC5D, SCARB1, SCD, SCFD2, SCP2, SCT, SDCBP, SDHA, SDHC, SEC14L3, SEC14L4, SEC61G, SELENON, SELENOT, SEMA3C, SEMA5A, SEPSECS, SERGEF, SERPINE1, SERPINF1, SERTAD2, SESN1, SF1, SFPQ, SFXN1, SH2B2, SH3BP2, SH3TC2, SHC1, SHISAL1, SHMT2, SIM2, SIN3A, SKP1, SKP2, SLAMF9, SLBP, SLC12A9, SLC16A6, SLC16A7, SLC1A1, SLC1A4, SLC20A1, SLC22A23, SLC22A4, SLC23A2, SLC25A20, SLC25A4, SLC25A5, SLC25A53, SLC26A2, SLC26A6, SLC27A2, SLC2A3, SLC2A5, SLC2A9, SLC30A1, SLC30A3, SLC33A1, SLC35A1, SLC35A5, SLC38A3, SLC38A7, SLC39A12, SLC3A1, SLC45A3, SLC46A3, SLC4A1, SLC4A4, SLC67A1, SLC9A8, SLIT3, SMAD1, SMAD3, SMAD6, SMARCA4, SMARCD2, SMC4, SMIM14, SMNDC1, SMPDL3B, SMURF1, SNAI1, SNAI2, SNAP25, SNCA, SNCG, SNRNP48, SNRPE, SNU13, SNX2, SNX5, SOCS1, SOCS2, SOD2, SORBS2, SOX13, SOX17, SOX2, SOX9, SPAG1, SPAG4, SPAG5, SPATA2, SPC25, SPDEF, SPI1, SPINT2, SPOCK1, SPOPL, SPP1, SPRED2, SPSB1, SPTAN1, SPZ1, SQSTM1, SRPK1, SRRM2, SRRT, SRSF2, SRSF5, SRSF7, SSBP2, SSX3, ST13, ST6GALNAC2, ST6GALNAC4, STAB1, STARD10, STC2, STEAP1, STIP1, STK10, STK39, STRN3, STS, STX16, STX4, SULF1, SUMO2, SUSD2, SYNGR1, TAC1, TACR3, TAF15, TAGLN, TAP1, TAS2R19, TBC1D17, TBCE, TBP, TCEA2, TCEAL9, TCF12, TCF21, TCF25, TCF7, TCF7L2, TDG, TEKT2, TENM1, TEPSIN, TFPI, TFPI2, TFRC, TGFB1, TGFB2, TGFB3, TGFBI, TGFBR2, TGFBR3, TGIF1, THBS2, THY1, TINAGL1, TIPRL, TK1, TLR4, TM2D2, TMCC1, TMCC3, TMED10, TMED7, TMEM123, TMEM130, TMEM254, TMEM50B, TMOD1, TMPO, TMPRSS11D, TMPRSS2, TMX1, TNC, TNF, TNFAIP3, TNFAIP8, TNFRSF10B, TNFRSF19, TNFRSF21, TNFSF13, TNFSF9, TNNT3, TNP1, TOM1L1, TOMM20, TOP2A, TP53, TP73, TPCN2, TPMT, TPSAB1, TPT1, TPX2, TRA2B, TRAF4, TRAF5, TRAF6, TRAPPC8, TREX1, TRIB1, TRIM25, TRIM35, TRIM45, TRIM8, TRIP12, TRIP13, TRPS1, TRPV4, TRUB1, TSC1, TSPAN32, TSPAN5, TSPAN8, TSPYL5, TTC28, TTF2, TTK, TUBA4A, TUBB, TUBB4B, TUBB6, TUBG1, TUFT1, TWF1, TWF2, TXNRD1, TYMS, UAP1, UBA2, UBA3, UBAP1, UBASH3B, UBE2G1, UBE2H, UBE2L3, UCK1, UCP3, UGP2, UGT2B17, UHRF1, USP16, USP22, UTP4, UTS2R, VAMP3, VASP, VAT1L, VCAM1, VCAN, VCL, VCPIP1, VDAC1, VDR, VEGFC, VEZF1, VHL, VIPR1, VNN1, VPS37C, VSNL1, WASHC3, WASL, WDHD1, WDR36, WDR73, WDR74, WDR82, WDR91, WFDC2, WIPF1, WIPI1, WNT3A, WRN, WSB1, WWC2, XCL1, XCR1, XPC, XPO7, YBX1, YPEL5, YWHAE, YWHAG, YWHAZ, YY1, ZBTB18, ZBTB32, ZBTB7B, ZC3H11A, ZDHHC14, ZFAND1, ZFP36L1, ZFP36L2, ZIC1, ZMAT3, ZMYM3, ZNF124, ZNF174, ZNF256, ZNF35, ZNF367, ZNF521, ZNF569, ZNF778, ZNF808, ZPBP2, ZWILCH, ZWINT

Column: ADVS-8-2101458-s013.xlsx-S_Table_8_3_GSE21032-Unnamed_59
Caption: Supporting Table 8.3  Click here for additional data file
Genes (1488): AARS1, AASS, ABCC3, ABCC6, ABHD12, ABHD15, ABHD3, ABLIM1, ACAA2, ACAD8, ACADM, ACAN, ACAP2, ACAT2, ACD, ACKR3, ACLY, ACP5, ACTL6B, ACTN4, ACTR6, ACVR1C, ACY1, ADAM20, ADAR, ADCY1, ADCY3, ADCY6, ADCY8, ADGRL2, ADH6, ADIPOR2, ADRB3, AEBP1, AEN, AFG3L2, AFP, AGO2, AGPAT1, AHCY, AHNAK, AIRIM, AK1, AK2, AKAP12, AKAP17A, AKAP8, AKIRIN1, AKR1C2, AKR7A3, ALCAM, ALDH1A1, ALDH1A2, ALDH3A2, ALDH4A1, ALDH7A1, ALDH9A1, ALDOA, ALDOC, ALG10B, ALMS1, ALYREF, AMHR2, AMPH, ANAPC1, ANGPT1, ANGPT2, ANKRD13D, ANKRD27, ANXA2, ANXA4, AP1S1, AP1S3, AP3B1, APAF1, APBA2, APC, APEX1, APOBEC3B, APOF, APOH, APP, APRT, AQR, AR, ARF4, ARFIP1, ARHGAP18, ARHGAP5, ARHGDIB, ARHGEF37, ARL6IP1, ARL8A, ARRDC1, ARSA, ASAH2B, ASL, ASNS, ASPH, ASPM, ASS1, ATP1A2, ATP2A1, ATP2A3, ATP5ME, ATP5PB, ATP5PF, ATP6V1E1, ATP6V1F, ATR, ATXN10, ATXN7, AURKA, AVEN, B3GNT4, B4GALT6, BAMBI, BAX, BBOF1, BBS12, BBX, BCL11A, BCL2L1, BCLAF3, BGLAP, BHLHE23, BHLHE40, BICD2, BIRC2, BLCAP, BLNK, BLVRA, BMP1, BMP6, BOC, BOK, BPGM, BRF2, BSG, BSX, BTRC, BUB1B, BZW1, C1QA, C1QBP, C1QC, C1S, C2CD4A, C3, C4BPB, C5AR1, C5orf34, C8B, CA10, CAB39, CABIN1, CACNA1A, CACNA1E, CACNG4, CALCA, CALCOCO1, CALCR, CALD1, CALM3, CALML5, CAPN7, CAPZA2, CARD10, CASP3, CASP6, CASP7, CASP8, CASP9, CAV3, CAVIN1, CAVIN3, CBLC, CBR1, CCBE1, CCDC107, CCDC163, CCDC169, CCDC38, CCDC69, CCK, CCL2, CCL23, CCL24, CCL27, CCL3, CCN1, CCNA2, CCNB1IP1, CCNB2, CCND1, CCND2, CCNE2, CCNH, CCNI, CCR7, CCT4, CCZ1, CD2, CD24, CD3D, CD3G, CD4, CD40LG, CD44, CD47, CD74, CD80, CD8B, CD9, CDC123, CDC20, CDC25A, CDC25C, CDC27, CDC45, CDC6, CDCA2, CDCA8, CDH17, CDIN1, CDK1, CDK14, CDK4, CDK5R2, CDKN1B, CDKN1C, CDKN3, CDO1, CDX4, CEBPA, CEBPD, CEBPG, CELA3A, CEP295, CEP70, CERS6, CFP, CGAS, CHCHD2, CHFR, CHGB, CHKA, CHML, CHRM4, CHRNG, CHST15, CHST2, CHSY3, CIP2A, CKB, CKS1B, CLCF1, CLCN6, CLDN16, CLDN6, CLDN9, CLEC4C, CLNS1A, CLOCK, CLSTN1, CLU, CLXN, CMC2, CMTM2, CNEP1R1, CNOT10, CNTNAP2, COBL, COL11A2, COL1A2, COL21A1, COL24A1, COL4A5, COL4A6, COL6A1, COL7A1, COL8A2, COQ8A, CORIN, COX7A2L, COX8A, COXFA4, CP, CPLANE1, CPN2, CPNE7, CRB3, CRH, CRIP1, CRISP2, CRKL, CRLF3, CRY1, CS, CSDC2, CSDE1, CSF1R, CSF2, CSGALNACT2, CSK, CSN2, CSNK1A1, CSRP1, CSRP3, CST6, CSTA, CTBP2, CTDSPL2, CTHRC1, CTSH, CUTA, CX3CL1, CXCL2, CXCL5, CXCL8, CXCR4, CYB561, CYCS, CYLC1, CYLD, CYP26C1, CYP2C19, CYP2F1, CYP4A11, CYP4F3, CYP7B1, CYRIA, CYTH1, CYTIP, DAAM1, DAG1, DAPK2, DCLRE1B, DCX, DDIT3, DDR1, DDX10, DDX19A, DDX52, DENND2D, DENND4B, DENR, DEPDC1, DGCR6, DGKQ, DHFR, DHRS3, DHX33, DIABLO, DIRAS1, DLX2, DMAC2, DMGDH, DMKN, DMXL1, DMXL2, DNAJA2, DNAJA4, DNAJB2, DNAJC10, DNAJC3, DNASE2B, DNM1, DNM3, DOK1, DOK5, DPH3, DPP7, DPPA3, DRAM1, DRD2, DSN1, DST, DTL, DTX3L, DUSP1, DUSP14, DUSP2, DUSP22, DUSP5, DUSP6, DYNC1I1, DYNLL1, E2F3, E2F5, EBAG9, EBPL, ECHS1, EDEM1, EDN2, EDNRA, EDNRB, EEF1A1, EFCAB6, EFEMP1, EFHD1, EFNA1, EFNB1, EFTUD2, EGFL7, EGFR, EGLN3, EGR2, EIF1B, EIF2AK3, EIF2S1, EIF3A, EIF4A3, EIF4B, EIF4EBP1, ELF3, ELK3, ELOVL7, EMP1, EMSY, ENC1, ENOX1, ENPP7, ENTPD3, EOMES, EPHB4, EPO, EPYC, ERCC5, ERG, ERH, ERICH1, ERP44, ESAM, ESRRA, ESYT1, ETF1, ETFBKMT, ETFDH, ETNK1, ETS2, ETV7, EXOC6, EXOSC2, EXOSC9, EYA1, EYA2, EZR, FAAP20, FABP4, FADS1, FADS2, FAM110B, FAM169A, FAM3C, FAM76B, FANCA, FAS, FASTK, FBP1, FBP2, FBXO3, FBXO9, FCRL2, FERRY3, FEV, FEZ2, FEZF1, FGF18, FH, FHL1, FIP1L1, FITM2, FJX1, FLAD1, FLNB, FLT3LG, FMO3, FN1, FNDC3A, FOXD3, FOXE1, FOXK2, FOXO3, FPR2, FRAT2, FST, FSTL1, FUT1, FXYD2, FZD1, FZD2, FZR1, G0S2, G3BP1, G6PD, GABARAPL1, GABBR1, GABRB1, GADD45A, GAL, GALNT1, GAMT, GAPVD1, GART, GAS6, GAST, GATA2, GBP3, GCGR, GCHFR, GCNT2, GCSAM, GCSH, GDF15, GDI1, GET3, GGCX, GGT7, GHITM, GHR, GIGYF2, GJB1, GJC1, GLCCI1, GLI3, GLS, GLTP, GLUD1, GLUD2, GM2A, GMIP, GNAI2, GNB3, GNG13, GNG8, GNPDA1, GNPTAB, GOLIM4, GPAT4, GPC5, GPCPD1, GPM6A, GPRASP3, GPRC5B, GPSM2, GPX1, GPX2, GRB14, GREM1, GRIA2, GRIK2, GRK4, GRK5, GRM1, GRP, GSK3A, GSS, GSTA4, GSTM4, GTF2H1, GTF2H4, GTPBP6, GUK1, GYG1, H2AC11, H2AC20, H2AX, H2BC14, H2BC15, H2BC26, H4C12, H4C4, H4C8, HAAO, HACD1, HACL1, HAGH, HAT1, HAUS5, HBEGF, HBP1, HDAC1, HELZ2, HERPUD1, HEXA, HEXB, HHLA2, HIBADH, HIC2, HIGD1A, HIP1R, HIVEP3, HLA-B, HLA-DMB, HLA-DPB1, HLA-DQB1, HLA-DRB1, HLA-DRB5, HMGA2, HMGB1, HMGB3, HMGCS1, HMGN5, HMMR, HNRNPC, HNRNPH2, HOOK1, HOXA9, HOXC6, HPGD, HPRT1, HRAS, HS3ST2, HSD17B11, HSD17B8, HSP90AA1, HSPA4, HSPA6, HSPB1, HSPH1, HTRA3, HYAL2, IBTK, ICAM1, ICMT, ID2, IDH2, IDI1, IDS, IER2, IER3, IFI30, IFIT3, IFNA1, IFNA2, IFNE, IFRD2, IFT74, IGF1, IGF1R, IGFBP2, IGFBP4, IGFBP5, IGFBP6, IL12A, IL13, IL13RA2, IL15RA, IL18RAP, IL21R, IL2RA, IL2RG, IL5, IL6R, IL7, INPP4B, INPP5A, INPP5D, INPP5F, IQGAP1, IQGAP3, IRF4, IRF9, IRS1, IRX1, ISCU, ISG15, ISG20, ISL1, ISYNA1, ITGA2B, ITGA6, ITGAM, ITGB3, ITM2A, JAK1, JAK2, JAML, JKAMP, JMJD8, JRKL, JTB, JUND, KBTBD11, KCNJ11, KCNJ4, KCNK6, KCTD11, KGD4, KIAA0040, KIAA1549L, KIF11, KIF2C, KLF4, KLF7, KLHL40, KLK3, KLRK1, KNL1, KPNA4, KPNB1, KRAS, KRT12, KRT14, KSR1, LAMA5, LAMC1, LARGE1, LARS2, LATS2, LCK, LCN2, LDHA, LDHAL6B, LETMD1, LGMN, LIF, LIG1, LILRB1, LIMD2, LIMS1, LIPG, LIPH, LITAF, LMNB1, LMO2, LMTK1, LPCAT3, LPP, LRP8, LRPPRC, LRRC8C, LRRK2, LTBP1, LTBP4, LXN, LY6G6C, LYL1, LYN, LYVE1, M6PR, MAD2L1BP, MADD, MAFA, MAFB, MAFK, MAGED2, MAL2, MAML1, MAML2, MAN1A1, MAN1C1, MAOA, MAP1LC3B, MAP2K1, MAP2K2, MAP2K3, MAP2K4, MAP3K7, MAP3K8, MAP4K1, MAP9, MAPK1, MAPK14, MAPK3, MAPK6, MAPK8, MAPK9, MAPKAPK2, MARK2, MAST4, MATK, MBNL2, MBNL3, MBTPS1, MCL1, MCM5, MCM6, MCRIP1, MCTP2, MDM2, MDM4, MDN1, MECP2, MED13L, MEIS1, MEOX2, MET, METAP2, METRN, METTL3, METTL4, MEX3C, MFAP3, MIA3, MICAL1, MICB, MIS18BP1, MITF, MKRN1, MLIP, MLPH, MLXIP, MLYCD, MMD, MMP1, MMP16, MMP9, MN1, MNT, MPEG1, MPG, MPHOSPH10, MPV17, MRPL23, MRPL4, MSH2, MSLN, MSN, MSX2, MT1F, MT2A, MTMR4, MTMR6, MTRFR, MTUS1, MXRA7, MYBL2, MYC, MYCBP2, MYD88, MYEF2, MYL11, MYLK, MYO6, MYO9B, MYOF, NAB2, NAE1, NAMPT, NAT1, NCAPD3, NCDN, NCF4, NCOA3, NCR3, NDE1, NDEL1, NDRG1, NDUFA2, NDUFA9, NDUFAF1, NDUFB8, NDUFC1, NDUFC2, NEFL, NELL2, NEMP1, NFATC1, NFATC2, NFATC3, NFIB, NFIL3, NFIX, NFKB2, NFKBIA, NFKBIB, NFKBIE, NFKBIZ, NFYC, NGF, NGFR, NHLH1, NHLRC1, NHLRC3, NID2, NINJ2, NIPA2, NISCH, NLRP1, NME2, NMT1, NOLC1, NOP56, NPAS2, NPBWR1, NQO1, NR3C1, NREP, NRG4, NRIP1, NRK, NRP1, NRSN1, NSD2, NSG1, NT5E, NT5M, NUBPL, NUCB2, NUF2, NUP107, NUP35, NUP37, NUP58, NUP88, NUPR1, NXT2, OASL, OAZ3, ODAM, OGFR, OLFML2A, OLIG1, OPTN, OR51B5, OR6B1, ORAI3, ORC5, OXCT1, P4HA1, PA2G4, PACRGL, PAK5, PANK1, PANK3, PAPPA, PARD6A, PARN, PARP1, PARP12, PBLD, PBX1, PBX3, PCDHB15, PCLAF, PCNA, PCNP, PDE10A, PDE1A, PDE3A, PDE4D, PDGFA, PDHX, PDK2, PDP1, PDS5B, PDZD2, PDZD8, PDZK1, PDZK1IP1, PEBP1, PECAM1, PENK, PERP, PEX11A, PEX11B, PFDN4, PFDN5, PFKM, PGAM1, PGAP1, PGC, PHACTR2, PHB2, PHEX, PHF11, PHOSPHO1, PI3, PIAS2, PIEZO1, PIK3AP1, PIK3C3, PIK3CA, PIK3CG, PIK3R1, PIK3R2, PIK3R3, PIP5K1C, PKHD1L1, PKIG, PKM, PKN2, PKP2, PLA2G4E, PLAT, PLBD1, PLCB2, PLCG2, PLCZ1, PLD3, PLEK2, PLEKHH1, PLEKHO1, PLIN1, PLIN2, PLIN4, PLK1, PLPBP, PLPP3, PLS1, PLS3, PLTP, PMAIP1, PMP2, PNN, PNP, PNPLA6, PNRC1, POFUT2, POLD1, POLD2, POLE2, POLH, POLR2D, POLR2F, POLR2I, POLR2J, POLR2K, POLR2L, PON2, PORCN, POU2F1, POU4F1, PPIG, PPM1G, PPP1R12A, PPP1R13B, PPP1R14B, PPP1R15A, PPP1R3C, PPP2CA, PPP2R1A, PPP2R5B, PPP3CA, PRDM1, PRDM16, PRDX2, PREPL, PRF1, PRKAA1, PRKACA, PRKACG, PRKAG1, PRKCD, PRKCG, PRKCH, PRKCI, PRKCZ, PRKDC, PRLHR, PRM1, PROS1, PRPF38A, PRPF4, PRUNE2, PSIP1, PSMA3, PSMA5, PSMB2, PSMB4, PSMB6, PSMB9, PSMC1, PSMC2, PSMC3IP, PSMC4, PSMC5, PSMC6, PSMD10, PSMD11, PSMD2, PSMD6, PSME1, PSME2, PTCH1, PTEN, PTGDS, PTGER2, PTGER4, PTGIR, PTGS2, PTMA, PTPN14, PTPN20, PTPN9, PTPRF, PTPRJ, PTPRM, PTX4, PXDC1, PYY, QDPR, RAB12, RAB13, RAB25, RAB31, RAB32, RAB36, RAB4A, RABEP2, RAC1, RAD1, RAD50, RAD54L2, RAG1, RALGDS, RALGPS2, RANBP6, RAP1GAP, RAP1GAP2, RASA4, RASGRF2, RASIP1, RB1, RBBP8, RBBP9, RBM10, RBMX, RBPJ, RCE1, REC8, RELA, RETREG1, REXO2, RFC1, RFC5, RFNG, RGCC, RGMB, RGS2, RGS4, RHOF, RHOG, RIPK2, RIPK4, RIPOR2, RMI1, RMND5B, RNASE3, ROM1, RPA2, RPA3, RPF1, RPGR, RPL12, RPL13A, RPL17, RPL18, RPL19, RPL21, RPL22, RPL26L1, RPL29, RPL36, RPL39, RPN1, RPP25, RPS14, RPS2, RPS24, RPS27A, RPS28, RPS3A, RPS6KA1, RPS6KA3, RPS6KB1, RRAD, RRBP1, RRM2, RSPO2, RSRP1, RUNX1T1, RYBP, RYR3, S100A9, SACK1F, SACS, SALL2, SATB1, SBNO2, SCD, SCGB1D2, SCLY, SCRG1, SCRN1, SCTR, SCYL1, SEC14L1, SEC24D, SECISBP2, SEMA3D, SEMA3E, SEMA4B, SEMA7A, SENP6, SERBP1, SERPINA4, SERPINB2, SERPINB8, SERPINE1, SERPINF2, SERPINI1, SESN2, SETD3, SFI1, SFMBT1, SFN, SGCD, SGMS2, SGO2, SGPP2, SH2B2, SHC1, SHC3, SHMT2, SIPA1, SKAP1, SLC16A14, SLC16A3, SLC16A4, SLC1A4, SLC1A5, SLC20A1, SLC22A16, SLC22A2, SLC23A1, SLC25A17, SLC25A44, SLC26A2, SLC29A2, SLC2A1, SLC33A1, SLC35B1, SLC35F2, SLC39A14, SLC40A1, SLC5A1, SLC5A6, SLC7A1, SLC7A11, SLC7A8, SLCO4C1, SMAD2, SMAD7, SMARCA2, SMARCC1, SMC2, SMIM3, SMU1, SMUG1, SMYD2, SNAP23, SNRPA1, SNRPF, SNTN, SNX4, SOAT1, SOCS2, SOCS3, SOD2, SORBS1, SORT1, SOX10, SOX2, SOX4, SP2, SPAG5, SPAG9, SPIB, SPINK1, SPINT4, SPP1, SPRR2B, SPTAN1, SPTBN2, SREBF1, SRF, SRSF1, SRSF3, SRXN1, SSBP1, SSH3, SSR1, ST3GAL6, ST6GALNAC2, ST6GALNAC4, STAP2, STAT1, STAT5B, STAU2, STIP1, STMN1, STMN3, STOML2, STON2, STRN3, STX2, STX3, SULT4A1, SUMF2, SUN2, SV2A, SV2B, SYBU, SYNCRIP, SYTL2, TAB2, TACSTD2, TAF3, TAF9B, TAGLN2, TAOK1, TAPBPL, TARDBP, TAS2R10, TBC1D1, TBC1D13, TBC1D24, TBC1D9, TBK1, TBX1, TCEA1, TCFL5, TCP1, TCTA, TEAD3, TEAD4, TESC, TEX261, TFAP2C, TFEC, TFF2, TFPI, TFR2, TGFB1, TGFB2, TGFB3, TGFBI, TGFBR1, TGFBR3, TGFBRAP1, TGIF1, THAP12, THBD, THBS1, THBS2, THBS3, THY1, TIA1, TIAM2, TIE1, TIMP1, TIMP2, TK1, TKTL1, TLR2, TLR9, TMBIM6, TMED5, TMEM161A, TMEM245, TMPRSS11A, TMPRSS11E, TMSB4X, TMT1A, TNFRSF10B, TNFRSF10C, TNFRSF17, TNFRSF9, TNNI2, TNP1, TNP2, TNPO2, TOM1L1, TOX, TP53I11, TPD52, TPD52L1, TPM3, TPX2, TRAF6, TREX1, TRIM2, TRIP11, TRMT6, TRPV2, TSGA10, TSN, TSNAX, TSPAN4, TST, TTC39A, TTC7B, TTC9B, TTK, TUBA1A, TUBA1B, TUBA1C, TUBA4A, TUBB2B, TUBB4A, TUBB6, TUBGCP3, TWF1, TWSG1, TXNIP, UACA, UAP1, UBA1, UBA5, UBA52, UBA7, UBE2C, UBE2I, UBE2L6, UBE2O, UBR2, UFSP2, UGCG, UGT1A6, UGT2B10, UGT2B15, UGT2B17, ULK3, UMPS, UNC5B, UPP1, UQCC1, UQCRC1, USP11, USP14, USP31, UTP4, UTS2, VAMP3, VCAM1, VDAC2, VEGFA, VIL1, VIPR2, VKORC1, VNN1, VWF, WASF2, WASL, WBP1L, WDR62, WNT11, WNT2, WNT6, WNT8A, WSB1, WWP2, WWTR1, XAF1, XBP1, XCL1, XG, XRCC1, XRCC5, XRCC6, XRN1, YBX1, YIPF6, YLPM1, YWHAB, YWHAG, YWHAQ, ZBTB17, ZBTB25, ZBTB35, ZBTB7A, ZC3H13, ZC3HAV1L, ZDHHC5, ZFHX4, ZFPM1, ZFX, ZIK1, ZNF22, ZNF318, ZNF367, ZNF438, ZNF570, ZNF585A, ZNF804A
